Paper: PMC13604737
Source: Rummagene, which extracts columns of genes from supplementary tables. Genes are given as human symbols even where the study used another organism, and not in the table's order.

Column: v1.xml-Table_1-Gene; v1.xml-Table_1-Ensembl_ID
Genes (9): AHI1 CD247 IKZF3 IL18RAP NFKB1 SLC25A46 TEF TLR1 ZBTB38
